Gene lists read by software from the paper's tables and supplementary files (Rummagene). Names were converted to human gene symbols, whatever the organism studied; row order is not kept.

Genes (25): TAS2R1, TAS2R10, TAS2R13, TAS2R14, TAS2R16, TAS2R19, TAS2R20, TAS2R3, TAS2R30, TAS2R31, TAS2R38, TAS2R39, TAS2R4, TAS2R40, TAS2R41, TAS2R42, TAS2R43, TAS2R45, TAS2R46, TAS2R5, TAS2R50, TAS2R60, TAS2R7, TAS2R8, TAS2R9
Column: mmc1.docx-0-Unnamed_0

Paper: PMC12305321
